Paper: PMC11785723 (part 2 of 4)
Source: Rummagene, which extracts columns of genes from supplementary tables. Genes are given as human symbols even where the study used another organism, and not in the table's order.

Column: 41419_2025_7386_MOESM3_ESM.xlsx-TableS6-TableS6_edgeR_glmTreat_results_for_HypoxIL1B_vs_NormIL1B_contrast_filtered_by_FDR_0_05
Genes (633): ABCA1 ABCB6 ACAP1 ACKR3 ACSM3 ACTBL2 ACTN2 ADAM12 ADCK1 ADCY8 ADGRB1 ADGRB2 ADH6 ADM ADORA2B ADRA1D ADRB1 AFAP1L2 AFF3 AHNAK2 AK4 AKAP12 AKR1B10 ALDH1A3 ALDH8A1 ALDOC ALOX12B ALOX15B AMPD3 ANG ANGPTL4 ANGPTL6 ANKRD37 ANKRD9 ANKZF1 ANO7 APBA2 APLN APOBEC3A AQP4 ARFGEF3 ARHGAP45 ARID3A ARK2C ARL10 ARLN ARTN ASCL2 ASF1B ASGR1 ASRGL1 ASXL3 ATP2B4 AUNIP AUTS2 B3GNT4 B4GALNT1 B4GALNT2 B4GALNT4 B4GALT7 BAG2 BARX2 BCKDK BCL2A1 BEND5 BHLHE40 BNIP3 BNIP3L BRCA1 BTG1 C11orf96 C1QL3 C1QTNF1 C1orf74 C2CD4A C2orf72 C8orf58 CA12 CA3 CA5B CA9 CACNA1I CACNB4 CALCR CALHM6 CAMK1D CAPN12 CASKIN1 CASP14 CASP5 CASR CATSPERZ CAV1 CAVIN2 CCDC184 CCNG2 CCR10 CD300A CD34 CDA CDC20 CDC25A CDC45 CDC6 CDCA7 CDK18 CDK5R2 CDKN2D CDKN3 CDON CENPN CEP250 CFAP20DC CFAP251 CFAP96 CFD CHAC2 CHN2 CHRM3 CHRNA4 CKB CLDN2 CLEC2B CLSPN CLTCL1 CNOT8 CNTNAP1 COA7 COL11A1 COL13A1 CPT1A CREG2 CRYBG3 CSRNP1 CSRP2 CTXN2 CXCR4 CYP26C1 DACT1 DDIAS DDIT4 DDN DDX41 DEGS2 DENND1C DEPP1 DHDH DHRS13 DIPK2A DLK2 DMD DNAH17 DNAJB2 DNMT1 DOK3 DOK7 DOLK DPYSL4 DSCC1 DTL DTNA DUOX2 DUSP1 E2F1 E2F2 EEF1A2 EEF1AKMT3 EFEMP2 EFNA1 EFNA3 EGLN3 EIF2B3 ELAVL2 ENO2 ENPEP ENPP3 ENTPD2 EPHA3 EPHA6 EPHB3 ERCC6L ERO1A ERRFI1 ERVMER34-1 ESPN F3 FA2H FABP3 FAM110C FAM111B FAM117B FAM131C FAM13A FAM153A FAM162A FAM177B FAM219A FAM234B FAM47E FBXL16 FBXO17 FBXO41 FBXO5 FCAMR FFAR2 FGF11 FIBCD1 FLT1 FOXC2 FOXH1 FOXL1 FOXN3 FREM2 FSCN1 FSCN2 FUT3 FYN FZD10 FZD7 FZD9 GABRA2 GAL3ST1 GAL3ST3 GALNT18 GBE1 GDNF GFRA2 GJA3 GJA4 GOLGA7B GOLGA8M GOLT1A GPATCH4 GPD1 GPD1L GPER1 GPR146 GPR155 GPR3 GPRC5A GPRC5B GPRIN2 GPT2 GRIA3 GRIN2D GRIN3B GUCY2D GYS1 H2BC5 HAND1 HAS2 HBA1 HCFC1R1 HHLA2 HIF1A HILPDA HK2 HLA-DMB HLA-G HMBS HMOX1 HOXA13 HPCA HPCAL4 HYAL3 IGFBP3 IGFBP5 IGLON5 IL10RA IL17C IL19 IL1A IL1RN IL2RG IL36A IL36G IL36RN INHA INHBA INSIG2 IPMK IRF6 IRS2 ISG20 ISM2 ITGA2B ITGA5 ITGB2 ITPR1 JAG2 JAKMIP3 JAM2 KANK3 KBTBD8 KCNC3 KCNK13 KCNK3 KCNMA1 KCNN2 KCNN4 KCNS1 KCTD11 KCTD16 KDM3A KDM4C KDM7A KIAA1549L KIF26B KISS1R KLC3 KLF7 KLHL35 KRABD4 KRT17 KRT34 LAMA1 LANCL3 LBH LDHA LGALS1 LHX5 LINGO3 LMO1 LMTK1 LNPK LOX LPL LRAT LRP1 LRRC10B LRRC17 LRRC7 LRRC75A LYPD3 MALL MAP3K15 MAP6D1 MAPT MARS2 MASP1 MCM10 MCM3 MERTK MGAT3 MINDY1 MMP1 MMP10 MNMIP1 MOXD1 MPP2 MPV17L2 MRPS6 MT1X MT3 MTHFD1 MXI1 MYBPC2 NAA80 NAB2 NCCRP1 NDNF NDRG1 NEFM NEIL3 NFATC4 NGEF NGLY1 NIM1K NKAIN1 NMB NOD2 NOG NOL3 NOL6 NOP2 NPAS3 NPPB NPR3 NPY4R NR0B1 NRGN NRN1 NUMBL NYAP1 OBSCN OLFML2A ONECUT3 OSCAR OVOL1 P2RY11 P4HA1 P4HA2 PADI2 PAG1 PAM PCNA PCP2 PCP4L1 PDE4C PDK3 PDLIM2 PDZD4 PFKFB4 PFKP PGK1 PIAS2 PIGR PIK3IP1 PIP5KL1 PKMYT1 PKP1 PLA2G2F PLAT PLAUR PLCH2 PLIN2 PLOD2 PLPPR5 PLXDC2 PLXNA4 PLXNB3 PMP22 PNCK PNMA2 POFUT4 POLE2 POLQ POLR1G POLR3K POU5F1 PPARD PPFIA4 PPP1R13L PPP1R15A PPP1R3B PPP1R3C PPP1R3E PPP1R3G PRDM1 PRELID2 PRIMA1 PRODH PRSS53 PRSS8 PRTN3 PTGS1 PTGS2 PTH2R PTPRN PTPRR PTTG1IP R3HDM1 RAB20 RAB33A RAB42 RAB6B RAD54L RALGDS RARA RASA4 RASA4B RASAL3 RASD2 RASSF2 RBMS3 RET RHCG RIMKLA RIOK3 RIT1 RNASE4 RNASET2 RNF122 RNF157 RNF183 RNF208 RNF223 RNF24 RORA RPS6KL1 RRAGA RRM2 RRP9 RRS1 RSPH9 RTN2 RTN4IP1 RUNDC3B RUVBL1 S100A10 S100A14 SACK1A SACK1D SAMD14 SAP30 SCD SCLY SCN3B SCN4B SCNN1B SCNN1G SCTR SDCBP2 SEC14L4 SEC14L5 SEC14L6 SEMA7A SEPTIN3 SEPTIN5 SERPINB2 SERPINE1 SERTAD2 SFTPD SH3GL3 SIK1 SKA3 SLC14A2 SLC16A3 SLC16A6 SLC16A8 SLC17A8 SLC18A2 SLC22A2 SLC25A35 SLC25A36 SLC25A42 SLC25A45 SLC27A3 SLC29A4 SLC2A1 SLC2A13 SLC2A14 SLC2A3 SLC2A5 SLC30A10 SLC35E1 SLC37A2 SLC41A2 SLC5A1 SLC5A3 SLC6A8 SLC7A14 SLC7A5 SLC8A2 SLC8A3 SLCO2B1 SMAD9 SMIM24 SNAPC5 SNCB SNTA1 SORL1 SOSTDC1 SP140 SP5 SPAG4 SPC24 SPSB2 SSTR5 ST8SIA4 STBD1 STC1 STC2 SULT4A1 SUOX SYNGR3 SYT13 SYT7 SYTL3 TAF9B TANC2 TBC1D30 TBC1D31 TCAF2 TCEA3 TENM1 TENT5A TESC TFR2 TGM5 TIMELESS TLCD3A TLE6 TLR2 TMEM140 TMEM158 TMEM252 TMEM40 TMEM45A TMEM47 TMEM74B TMPRSS3 TMT1A TNFRSF11A TNFSF13B TNIP3 TNNT1 TOR3A TRIB3 TRIM9 TROAP TRPM8 TSNARE1 TSPAN33 TSPAN5 TUBB2B UNC119 UNC5B URB2 USP13 VEGFA VKORC1 VPS37D VWA8 WDR4 WDR54 WDR62 WFDC3 WFDC5 WNT10B YEATS2 YPEL1 YPEL4 ZBTB7C ZDBF2 ZIC2 ZNF318 ZNF395 ZNF470 ZNF667 ZNF684 ZSWIM5 ZWINT

Column: 41419_2025_7386_MOESM3_ESM.xlsx-TableS6-Unnamed_1
Genes (638): ABCA1 ABCB6 ACAP1 ACKR3 ACSM3 ACTBL2 ACTN2 ADAM12 ADCK1 ADCY8 ADGRB1 ADGRB2 ADH6 ADM ADORA2B ADRA1D ADRB1 AFAP1L2 AFF3 AHNAK2 AK4 AKAP12 AKR1B10 ALDH1A3 ALDH8A1 ALDOC ALOX12B ALOX15B AMPD3 ANG ANGPTL4 ANGPTL6 ANKRD37 ANKRD9 ANKZF1 ANO7 APBA2 APLN APOBEC3A AQP4 ARFGEF3 ARHGAP45 ARID3A ARK2C ARL10 ARLN ARTN ASCL2 ASF1B ASGR1 ASRGL1 ASXL3 ATP2B4 AUNIP AUTS2 B3GNT4 B4GALNT1 B4GALNT2 B4GALNT4 B4GALT7 BAG2 BARX2 BCKDK BCL2A1 BEND5 BHLHE40 BNIP3 BNIP3L BRCA1 BTG1 C11orf96 C1QL3 C1QTNF1 C1orf74 C2CD4A C2orf72 C8orf58 CA12 CA3 CA5B CA9 CACNA1I CACNB4 CALCR CALHM6 CAMK1D CAPN12 CASKIN1 CASP14 CASP5 CASR CATSPERZ CAV1 CAVIN2 CCDC184 CCL3 CCNG2 CCR10 CD300A CD34 CDA CDC20 CDC25A CDC45 CDC6 CDCA7 CDK18 CDK5R2 CDKN2D CDKN3 CDON CENPN CEP250 CFAP20DC CFAP251 CFAP96 CFD CHAC2 CHN2 CHRM3 CHRNA4 CKB CLDN2 CLEC2B CLSPN CLTCL1 CNOT8 CNTNAP1 COA7 COL11A1 COL13A1 CPT1A CREG2 CRYBG3 CSRNP1 CSRP2 CTXN2 CXCR4 CYP26C1 DACT1 DDIAS DDIT4 DDN DDX41 DEGS2 DENND1C DEPP1 DHDH DHRS11 DHRS13 DIPK2A DLK2 DMD DNAH17 DNAJB2 DNMT1 DOK3 DOK7 DOLK DPYSL4 DSCC1 DTL DTNA DUOX2 DUSP1 E2F1 E2F2 EEF1A2 EEF1AKMT3 EFEMP2 EFNA1 EFNA3 EGLN3 EIF2B3 ELAVL2 ENO2 ENPEP ENPP3 ENTPD2 EPHA3 EPHA6 EPHB3 ERCC6L ERO1A ERRFI1 ERVMER34-1 ESPN EXOC3L2 F3 FA2H FABP3 FAM110C FAM111B FAM117B FAM131C FAM13A FAM153A FAM162A FAM177B FAM219A FAM234B FAM47E FBXL16 FBXO17 FBXO41 FBXO5 FCAMR FFAR2 FGF11 FIBCD1 FLT1 FOXC2 FOXH1 FOXL1 FOXN3 FREM2 FSCN1 FSCN2 FUT3 FYN FZD10 FZD7 FZD9 GABRA2 GAL3ST1 GAL3ST3 GALNT18 GAS2L2 GBE1 GDNF GFRA2 GJA3 GJA4 GOLGA7B GOLGA8M GOLT1A GPATCH4 GPD1 GPD1L GPER1 GPR146 GPR155 GPR3 GPRC5A GPRC5B GPRIN2 GPT2 GRIA3 GRIN2D GRIN3B GUCY2D GYS1 H2BC5 HAND1 HAS2 HBA1 HCFC1R1 HHLA2 HIF1A HILPDA HK2 HLA-DMB HLA-G HMBS HMOX1 HOXA13 HPCA HPCAL4 HYAL3 IGFBP3 IGFBP5 IGLON5 IL10RA IL17C IL19 IL1A IL1RN IL2RG IL36A IL36G IL36RN INHA INHBA INSIG2 IPMK IRF6 IRS2 ISG20 ISM2 ITGA2B ITGA5 ITGB2 ITPR1 JAG2 JAKMIP3 JAM2 KANK3 KBTBD8 KCNC3 KCNK13 KCNK3 KCNMA1 KCNN2 KCNN4 KCNS1 KCTD11 KCTD16 KDM3A KDM4C KDM7A KIAA1549L KIF26B KISS1R KLC3 KLF7 KLHL35 KRABD4 KRT17 KRT34 LAMA1 LANCL3 LBH LDHA LGALS1 LHX5 LINGO3 LMO1 LMTK1 LNPK LOX LPL LRAT LRP1 LRRC10B LRRC17 LRRC7 LRRC75A LYPD3 MALL MAP3K15 MAP6D1 MAPT MARS2 MASP1 MCM10 MCM3 MERTK MGAT3 MINDY1 MMP1 MMP10 MNMIP1 MOXD1 MPP2 MPV17L2 MRPS6 MT1X MT3 MTHFD1 MXI1 MYBPC2 NAB2 NCCRP1 NDNF NDRG1 NEFM NEIL3 NFATC4 NGEF NGLY1 NIM1K NKAIN1 NMB NOD2 NOG NOL3 NOL6 NOP2 NPAS3 NPBWR1 NPPB NPR3 NR0B1 NRGN NRN1 NUMBL NYAP1 OBSCN OLFML2A ONECUT3 OR12D2 OSCAR OVOL1 P2RY11 P4HA1 P4HA2 PADI2 PAG1 PAM PCNA PCP2 PCP4L1 PDE4C PDK3 PDLIM2 PDZD4 PFKFB4 PFKP PGK1 PIAS2 PIGR PIK3IP1 PIP5KL1 PKMYT1 PKP1 PLA2G2F PLAT PLAUR PLCH2 PLIN2 PLOD2 PLPPR5 PLXDC2 PLXNA4 PLXNB3 PMP22 PNCK PNMA2 POFUT4 POLE2 POLQ POLR1G POLR3K POU5F1 PPARD PPFIA4 PPP1R13L PPP1R15A PPP1R3B PPP1R3C PPP1R3E PPP1R3G PRDM1 PRELID2 PRIMA1 PRODH PRSS53 PRSS8 PRTN3 PTGS1 PTGS2 PTH2R PTPRN PTPRR PTTG1IP R3HDM1 RAB20 RAB33A RAB42 RAB6B RAD54L RALGDS RARA RASA4 RASA4B RASAL3 RASD2 RASSF2 RBMS3 RET RHCG RIMBP3 RIMKLA RIOK3 RIT1 RNASE4 RNASET2 RNF122 RNF157 RNF183 RNF208 RNF223 RNF24 RORA RPS6KL1 RRAGA RRM2 RRP9 RRS1 RSPH9 RTN2 RTN4IP1 RUNDC3B RUVBL1 S100A10 S100A14 SACK1A SACK1D SAMD14 SAP30 SCD SCLY SCN3B SCN4B SCNN1B SCNN1G SCTR SDCBP2 SEC14L4 SEC14L5 SEC14L6 SEMA7A SEPTIN3 SEPTIN5 SERPINB2 SERPINE1 SERTAD2 SFTPD SH3GL3 SIK1 SKA3 SLC14A2 SLC16A3 SLC16A6 SLC16A8 SLC17A8 SLC18A2 SLC22A2 SLC25A35 SLC25A36 SLC25A42 SLC25A45 SLC27A3 SLC29A4 SLC2A1 SLC2A13 SLC2A14 SLC2A3 SLC2A5 SLC30A10 SLC35E1 SLC37A2 SLC41A2 SLC5A1 SLC5A3 SLC6A8 SLC7A14 SLC7A5 SLC8A2 SLC8A3 SLCO2B1 SMAD9 SMIM24 SNAPC5 SNCB SNTA1 SORL1 SOSTDC1 SP140 SP5 SPAG4 SPC24 SPSB2 SSTR5 ST8SIA4 STBD1 STC1 STC2 SULT4A1 SUOX SYNGR3 SYT13 SYT7 SYTL3 TAF9B TANC2 TBC1D30 TBC1D31 TCAF2 TCEA3 TENM1 TENT5A TESC TFR2 TGM5 TIMELESS TLCD3A TLE6 TLR2 TMEM140 TMEM158 TMEM252 TMEM40 TMEM45A TMEM47 TMEM74B TMPRSS3 TMT1A TNFRSF11A TNFSF13B TNIP3 TNNT1 TOR3A TRIB3 TRIM9 TROAP TRPM8 TSNARE1 TSPAN33 TSPAN5 TUBB2B UNC119 UNC5B URB2 USP13 VEGFA VKORC1 VPS37D VWA8 WDR4 WDR54 WDR62 WFDC3 WFDC5 WNT10B YEATS2 YPEL1 YPEL4 ZBTB7C ZDBF2 ZIC2 ZNF318 ZNF395 ZNF470 ZNF667 ZNF684 ZSWIM5 ZWINT

Column: 41419_2025_7386_MOESM3_ESM.xlsx-TableS7-TableS7_edgeR_glmTreat_results_for_HypoxIL1B_vs_HypoxVeh_contrast_filtered_by_FDR_0_05
Genes (365): ABCA12 ACSM3 ADAMTS9 ADGRA2 ADORA2A AKR1B1 ALDH1A1 ALDH1L1 ALKAL2 ALOX5AP ANGPTL1 ANGPTL2 ANK3 AQP9 ARHGAP26 ATP8A1 BBOX1 BCL2A1 BCL2L15 BEND6 BFSP1 BID BIK BMF BNIP5 BPGM C15orf62 C16orf89 C1QTNF1 C3 C4BPA C7orf57 CA8 CALCRL CAMK2D CARMIL3 CASP5 CASR CCL2 CCL20 CD1D CD209 CD40 CD69 CD83 CEACAM5 CEACAM7 CES3 CFB CFH CFTR CHD5 CHI3L2 CHRDL1 CHST1 CKAP4 CLDN11 CLDN19 CLEC4E COL25A1 COLEC10 COLGALT2 COXFA4L3 CPA4 CPAMD8 CPXM1 CSDC2 CSF1 CSF2 CSF3 CTSS CXCL1 CXCL12 CXCL2 CXCL3 CXCL5 CXCL6 CXCL8 CYB5R2 CYP3A5 DAB1 DCAF12L2 DEFB4A DEFB4B DENND2B DEPTOR DIPK1A DNAH17 DNAH3 DNAJC5B DNER DOCK10 DRC10 DUOX2 EBI3 EEPD1 ENDOD1 ENPP6 EPS8L3 EXOC3L4 FCRLA FEZ1 FFAR2 FGF18 FGL2 FHDC1 FHL2 FLT1 FRMD8 FSD1L FUT8 GABRP GBP5 GCGR GCNT3 GDA GFPT2 GJB1 GJB2 GK GLT8D2 GPR141 GPR37L1 GPX3 GRM7 GSG1 HCK HECW2 HEPHL1 HLF HLX HP HPGD HPN HRCT1 IFNGR1 IGDCC4 IGF2 IGFBP2 IGFBP5 IKZF1 IL13RA2 IL17C IL18 IL19 IL1A IL1B IL1R2 IL1RN IL23A IL36A IL36G IL36RN IL4I1 IL6 IRAK2 IRAK3 ISM1 ITGA10 ITPRID1 IZUMO4 JAG1 KCND3 KCNH1 KCNH3 KCNIP1 KCNIP4 KCNJ1 KCNK15 KCNN2 KCNN3 KCNQ3 KCNQ5 KIT KLK6 KLK7 KRT23 KRT78 KYNU LAPTM5 LCN2 LDB2 LEFTY1 LEPR LIX1 LYPD1 MAP2 MAP3K8 MAPK4 MARCHF3 MCHR1 MDGA1 MED12L MEF2C MEFV MFSD2A MMP1 MMP10 MMP7 MTNR1A MUC22 NCCRP1 NCKAP5 NDP NDRG2 NETO1 NFKBIZ NKX3-1 NMNAT2 NMUR2 NOD2 NOS2 NPHS1 NPTX2 NRP2 NTN1 NYAP2 OLFM4 OSGIN2 PAPPA PARM1 PDE1A PDGFRL PDZK1 PGLYRP4 PI3 PIGR PIK3AP1 PILRA PIP5K1B PKIB PLA2G4A PLAT PLOD2 PLPP3 PLPP4 PLSCR1 PLSCR4 PLXNA4 PML POU2F2 POU2F3 PPBP PPP1R1B PRKD3 PROM2 PRSS23 PTGS2 PTH1R PTK2B PTPRH QPCT RAPGEF5 RARRES1 RASGRP1 RASSF9 RDH10 REPS2 RERG RGS4 RHCG RIPK2 RND1 RNF144B RXFP1 S100A12 S100A7 S100A8 S100A9 SAA1 SAA2 SARDH SCNN1B SCNN1G SELENOP SELL SELP SERPINA3 SERPINB3 SERPINB4 SERPINB7 SFRP1 SIGLEC1 SIRPB1 SIRPB2 SLC11A2 SLC12A1 SLC14A2 SLC15A1 SLC15A2 SLC16A10 SLC16A14 SLC18A2 SLC18B1 SLC25A37 SLC25A45 SLC28A3 SLC37A1 SLC39A14 SLC4A4 SLC5A1 SLC7A2 SLC7A7 SLC9A4 SLCO2A1 SLCO2B1 SNPH SPON2 SPRR1B SPRR2A SPRR2D SPRR2E SPRR2F SPTBN5 SPX SSTR5 STEAP1 STK32A STOML1 STUM SV2A TFPI TFPI2 TIMP3 TLCD1 TLL1 TM4SF4 TMEM132A TMIE TMPRSS2 TMT1A TNF TNFAIP2 TNFAIP6 TNFRSF11B TNFRSF1B TNFRSF9 TNFSF14 TNFSF18 TNIP3 TPCN1 TRMT9B TRPC6 TUBB4A TYMP UBXN10 UNC13A UNC5CL USH1C VAT1L VNN1 VNN2 VSTM2A WFDC5 WNK4 WNT4 WNT5A XDH ZBTB7C ZC3H12A ZC3H12C ZEB2 ZFP42 ZFP57 ZNF827

Column: 41419_2025_7386_MOESM3_ESM.xlsx-TableS7-Unnamed_1
Genes (373): ABCA12 ACSM3 ADAMTS9 ADGRA2 ADORA2A AKR1B1 ALDH1A1 ALDH1L1 ALKAL2 ALOX5AP ANGPTL1 ANGPTL2 ANK3 AQP9 ARHGAP26 ATP8A1 BBOX1 BCL2A1 BCL2L15 BEND6 BFSP1 BID BIK BMF BNIP5 BPGM C15orf62 C16orf89 C1QTNF1 C3 C4BPA C7orf57 CA8 CALCRL CAMK2D CARMIL3 CASP5 CASR CCL2 CCL20 CCL3 CCL4 CCL4L1 CD1D CD209 CD40 CD69 CD83 CEACAM5 CEACAM7 CES3 CFB CFH CFTR CHD5 CHI3L2 CHRDL1 CHST1 CKAP4 CLDN11 CLDN19 CLEC4E COL25A1 COLEC10 COLGALT2 COXFA4L3 CPA4 CPAMD8 CPXM1 CSDC2 CSF1 CSF2 CSF3 CTSS CXCL1 CXCL12 CXCL2 CXCL3 CXCL5 CXCL6 CXCL8 CYB5R2 CYP3A5 DAB1 DCAF12L2 DEFB4A DEFB4B DENND2B DEPTOR DIPK1A DNAH17 DNAH3 DNAJC5B DNER DOCK10 DRC10 DUOX2 EBI3 EEPD1 ENDOD1 ENPP6 EPS8L3 EXOC3L4 FCRLA FEZ1 FFAR2 FGF18 FGL2 FHDC1 FHL2 FLT1 FRMD8 FSD1L FUT8 GABRP GBP5 GCGR GCNT3 GDA GFPT2 GJA5 GJB1 GJB2 GK GLT8D2 GPR141 GPR37L1 GPX3 GRM7 GSG1 HCK HECW2 HEPHL1 HLF HLX HP HPGD HPN HRCT1 IFNGR1 IGDCC4 IGF2 IGFBP2 IGFBP5 IKZF1 IL13RA2 IL17C IL18 IL19 IL1A IL1B IL1R2 IL1RN IL23A IL36A IL36G IL36RN IL4I1 IL6 IRAK2 IRAK3 ISM1 ITGA10 ITPRID1 IZUMO4 JAG1 KCND3 KCNH1 KCNH3 KCNIP1 KCNIP4 KCNJ1 KCNK15 KCNN2 KCNN3 KCNQ3 KCNQ5 KIT KLK6 KLK7 KRT23 KRT78 KYNU LAPTM5 LCN2 LDB2 LEFTY1 LEPR LIX1 LYPD1 MAP2 MAP3K8 MAPK4 MARCHF3 MCHR1 MDGA1 MED12L MEF2C MEFV MFSD2A MMP1 MMP10 MMP7 MTNR1A MUC22 NCCRP1 NCKAP5 NDP NDRG2 NETO1 NFKBIZ NKX3-1 NMNAT2 NMUR2 NOD2 NOS2 NPHS1 NPTX2 NRP2 NTN1 NYAP2 OLFM4 OR12D2 OSGIN2 PAPPA PARM1 PDE1A PDGFRL PDZK1 PGLYRP4 PI3 PIGR PIK3AP1 PILRA PIP5K1B PKIB PLA2G4A PLAT PLOD2 PLPP3 PLPP4 PLSCR1 PLSCR4 PLXNA4 PML POU2F2 POU2F3 PPBP PPP1R1B PRKD3 PROM2 PRSS23 PTGS2 PTH1R PTK2B PTPRH QPCT RAPGEF5 RARRES1 RASGRP1 RASSF9 RDH10 REPS2 RERG RGS4 RHCG RHEX RIMBP3 RIPK2 RND1 RNF144B RXFP1 S100A12 S100A7 S100A8 S100A9 SAA1 SAA2 SARDH SCNN1B SCNN1G SELENOP SELL SELP SERPINA3 SERPINB3 SERPINB4 SERPINB7 SFRP1 SIGLEC1 SIRPB1 SIRPB2 SLC11A2 SLC12A1 SLC14A2 SLC15A1 SLC15A2 SLC16A10 SLC16A14 SLC18A2 SLC18B1 SLC25A37 SLC25A45 SLC28A3 SLC37A1 SLC39A14 SLC4A4 SLC5A1 SLC6A14 SLC7A2 SLC7A7 SLC9A4 SLCO2A1 SLCO2B1 SNPH SPON2 SPRR1B SPRR2A SPRR2D SPRR2E SPRR2F SPTBN5 SPX SSTR5 STEAP1 STK32A STOML1 STUM SV2A TFPI TFPI2 TIMP3 TLCD1 TLL1 TM4SF4 TMEM132A TMIE TMPRSS2 TMT1A TNF TNFAIP2 TNFAIP6 TNFRSF11B TNFRSF1B TNFRSF9 TNFSF14 TNFSF18 TNIP3 TPCN1 TRMT9B TRPC6 TUBB4A TYMP UBXN10 UNC13A UNC5CL USH1C VAT1L VNN1 VNN2 VSTM2A WFDC5 WNK4 WNT4 WNT5A XDH ZBTB7C ZC3H12A ZC3H12C ZEB2 ZFP42 ZFP57 ZNF827

Column: 41419_2025_7386_MOESM3_ESM.xlsx-TableS8-TableS8_edgeR_glmTreat_results_for_HypoxVeh_vs_NormVeh_contrast_filtered_by_FDR_0_05
Genes (1023): ABCB6 ABTB3 ACAP1 ACKR3 ACP3 ACTN2 ADAM18 ADAM8 ADAMTS10 ADAMTS12 ADAMTS15 ADAMTS9 ADCK1 ADCY8 ADGRB2 ADH6 ADM ADORA1 ADORA2B ADRB1 AFAP1L1 AFF3 AGPAT5 AHNAK2 AICDA AIFM1 AK4 AKAP12 AKAP5 ALDH1A3 ALDOA ALDOC ALOX12B ALOX15B AMN AMPD3 ANG ANGPTL1 ANGPTL4 ANGPTL6 ANK1 ANKRD2 ANKRD33 ANKRD37 ANKRD44 ANKRD9 ANKZF1 ANO5 ANO6 AP3S1 APLN APOBEC3A APOL1 AQP4 ARFGEF3 ARHGAP22 ARHGAP24 ARHGAP31 ARHGAP45 ARHGEF26 ARID3A ARID5A ARK2C ARL10 ARLN ARRDC2 ARRDC3 ARTN ASB2 ASCL2 ASF1B ASGR1 ASRGL1 ATAD2 ATF3 ATP2B4 ATP6V0D2 ATP6V1C2 ATP8A1 ATR ATRNL1 AUNIP AUTS2 B3GNT4 B3GNT7 B4GALNT1 B4GALNT2 B4GALNT4 B4GALT7 BAG2 BAIAP3 BARX2 BBC3 BCKDK BCL2A1 BDKRB2 BEND5 BHLHE40 BIRC3 BLM BMP2 BNIP3 BNIP3L BNIP5 BRCA1 BSPRY BTG1 C11orf96 C16orf89 C17orf58 C1QL3 C1QTNF1 C1orf21 C1orf74 C2CD4A C2orf72 C8orf58 CA12 CA5B CA9 CACNA1I CACNB4 CADPS2 CALCR CALHM6 CAMK1D CAPN12 CAPN14 CASKIN1 CASP14 CASR CATSPERZ CAV1 CAVIN2 CCDC160 CCDC184 CCDC80 CCL20 CCL28 CCNE2 CCNG2 CCR10 CCR9 CD164L2 CD300A CD40 CD55 CD69 CDA CDC20 CDC25A CDC42EP5 CDC45 CDC6 CDCA7 CDCP1 CDK18 CDK19 CDKN1A CDKN2D CDON CEMIP CENPN CENPP CENPU CEP78 CERS1 CFAP20DC CFAP251 CFAP96 CFD CH25H CHAC2 CHN2 CHRNA4 CHST10 CKB CLCN4 CLDN2 CLDN4 CLDN7 CLEC2B CLEC4E CLSPN CLTCL1 CNOT8 CNTNAP1 COA7 COL11A1 COL13A1 COL16A1 COL22A1 COL24A1 COXFA4L3 CP CPA6 CPT1A CPXM2 CRABP2 CREG2 CSF2 CSRNP1 CSRP2 CTHRC1 CTXN2 CXCL10 CXCL2 CXCL3 CXCL5 CXCL8 CXCR4 CYGB CYP26A1 CYP26C1 DAB2IP DACT1 DAGLA DAPP1 DDIAS DDIT4 DDN DDR1 DDX41 DEGS2 DENND1C DEPP1 DHDH DHRS13 DHX29 DIAPH2 DIPK1A DIPK2A DIS3L DLK2 DNAH17 DNAJB2 DNMT1 DOCK8 DOK3 DOK7 DOLK DPCD DPYSL4 DSCC1 DTD2 DTL DTNA DUOX2 DUSP1 DUSP5 E2F1 E2F2 EDN1 EDN2 EEF1A2 EEF1AKMT3 EEF2KMT EFEMP2 EFHD1 EFNA1 EFNA3 EGLN1 EGLN3 EHD3 EID3 EIF4EBP1 ELL2 ELMO3 EML5 EML6 ENO2 ENPEP ENPP3 ENTPD2 EPCIP EPHA3 EPHA6 EPHB3 EPM2A ERCC6L ERICH2 ERO1A ERRFI1 ERVMER34-1 ESCO2 ETS1 EXO1 EXOG F2 F3 FA2H FABP3 FAM110C FAM111B FAM131C FAM13A FAM13C FAM153A FAM162A FAM169A FAM177B FAM216A FAM219A FAM222A FAM234B FAM47E FARSB FBXL16 FBXO15 FBXO17 FBXO27 FBXO41 FBXO5 FGF11 FGF18 FIBCD1 FIGN FILIP1 FLNB FLT1 FOXJ1 FOXL1 FOXN3 FRAT1 FREM2 FSCN1 FSD1L FSTL3 FUT2 FUT3 FXYD6 FYB1 FYN FZD10 FZD7 G0S2 GABRA2 GABRE GAL3ST1 GALNT18 GAPDH GBE1 GDNF GFRA2 GINS2 GINS4 GIPR GJA3 GJA4 GJB3 GJB4 GJC2 GLTP GOLGA7B GPATCH4 GPD1 GPD1L GPI GPR146 GPR155 GPR3 GPR37L1 GPR63 GPR68 GPRC5A GPRIN2 GRIA3 GRIN3B GTF2H2C GUCY2D GYS1 HAS2 HASPIN HAUS8 HBA1 HCFC1R1 HDAC9 HEATR5A HELLS HERC3 HGD HGH1 HHLA2 HILPDA HK2 HLA-A HLA-B HLA-C HLA-DMB HLA-G HLF HMBS HMGCL HMOX1 HOGA1 HOXA13 HPCA HSD11B1 HSD11B2 HSD17B14 HSF4 HSH2D HSPB2 HSPH1 HYAL3 ICAM1 ICAM5 IDE IDH3A IER3 IFIT1 IGFBP1 IGFBP3 IGFBP5 IGFL1 IGLON5 IGSF9B IL10RA IL13RA2 IL17C IL1A IL1RAP IL23A IL2RG IL32 IL4I1 IL6 INHBA INPP5J INSIG1 INSIG2 IPMK IRAK2 IRF4 IRF6 IRS2 ISG20 ISM2 ITGA5 ITGB2 ITGBL1 ITPKC ITPR1 JAG2 JAK3 JAKMIP3 JAM2 JUNB KANK2 KANK3 KBTBD8 KCNC3 KCNH3 KCNK13 KCNK3 KCNMA1 KCNN4 KCNS1 KCTD11 KCTD16 KDM3A KDM4C KDM7A KIAA0513 KIAA1549L KIF18B KIF23 KIF24 KIF5C KISS1R KITLG KL KLC3 KLF4 KLF6 KLF7 KLHDC7A KLHL3 KMO KPNA2 KRABD4 KRT16 KRT17 KRT23 KRT25 KRT34 LAMA3 LAMB3 LAMC2 LANCL3 LAPTM5 LBH LCP1 LDAF1 LDHA LDHD LDLRAP1 LEFTY1 LGALS1 LHX5 LIAT1 LIF LINGO2 LINGO3 LMAN1 LMO1 LMTK1 LNPK LONRF2 LOX LOXL2 LPAR6 LPCAT1 LRAT LRP1 LRRC10B LRRC7 LRRC75A LRRN4 LTB LTV1 LYPD3 LZTS1 LZTS2 MAFF MANSC1 MAP2K1 MAP3K15 MAP3K8 MAP7D2 MAPT MARS2 MASP1 MAST1 MBNL3 MCM10 MCM3 MCM4 MECOM MERTK METAP1D MFNG MGAT3 MIMS1 MINDY1 MKI67 MMACHC MMEL1 MMP1 MMP10 MMP25 MMS22L MNMIP1 MOAP1 MON1A MOXD1 MPI MPP2 MPV17L2 MREG MRPS6 MSANTD3 MSTO1 MT1X MT3 MTARC1 MTERF2 MTHFD1 MTMR11 MXD1 MXI1 MYADM MYBL2 NAA80 NAB2 NACAD NAGS NAP1L3 NCAPH NCKIPSD NDNF NDRG1 NDUFAF4 NEBL NECTIN4 NEFM NEIL3 NFATC4 NFIL3 NFKB2 NFKBIA NFKBIE NIBAN2 NID1 NIM1K NKAIN1 NMUR2 NOD2 NOG NOL3 NOL6 NOP2 NOP56 NOSTRIN NOTCH3 NPL NPPB NPY4R NRG4 NRGN NRIP3 NRN1 NTN1 NUAK1 NUMBL NYAP1 OBSCN OLFML2A OPN3 OPTN ORAI3 OSCAR OVOL1 OVOL2 OXR1 P2RX4 P2RY11 P4HA1 P4HA2 PAG1 PAIP2B PAM PCNA PCOLCE2 PCP2 PCP4L1 PDE4C PDE7B PDK1 PDK3 PDK4 PDLIM2 PDLIM4 PDZD4 PERP PFKFB3 PFKFB4 PFKL PFKP PGBD5 PGK1 PGM1 PHLDA3 PI3 PIAS2 PIK3IP1 PIK3R3 PIM1 PIM2 PIM3 PIP5K1B PIP5KL1 PKMYT1 PKP1 PLA2G2F PLA2G4E PLAUR PLCH2 PLEKHA2 PLEKHO1 PLIN2 PLK1 PLOD2 PLXNA4 PLXNB3 PMP22 PNMA2 PNPT1 PNRC1 POC1B-GALNT4 POFUT4 POLE2 POLQ POLR1G POLR3B POU5F1 PPARD PPARGC1B PPFIA4 PPM1J PPP1R13L PPP1R15A PPP1R3B PPP1R3C PPP1R3E PPP1R3G PPP2R2C PPP2R5B PRCD PRDM1 PRELID2 PRIMA1 PRMT3 PRODH PRSS35 PRSS36 PRSS53 PRSS8 PRTN3 PSMC3IP PTCHD1 PTGR1 PTGS1 PTGS2 PTPRH PTPRN PTPRR PTX3 PYCR3 QSOX1 R3HDM1 RAB20 RAB33A RAB3IL1 RAB42 RAB6B RAB8B RAB9A RAD54L RALGDS RAP2A RAP2B RAPGEF4 RARA RASA4 RASA4B RASAL3 RASD2 RASGEF1B RASGRP1 RASL11B RASSF2 RBMS3 RBPJ RBPMS2 RCN3 RELB RELT RET RETREG1 RFC3 RGS9 RHBDL2 RHOU RIMKLA RIOK3 RIT1 RLN2 RNASE4 RNASET2 RND1 RND3 RNF122 RNF128 RNF149 RNF157 RNF183 RNF208 RNF223 RNF24 RNFT2 ROPN1L RORA RORC RPS6KL1 RRAGA RRAGD RRM2 RRP9 RRS1 RSAD2 RSPH4A RSPH9 RTN2 RTN4RL2 RUNDC3B RYBP S100A10 S100A14 S100A2 S100P SACK1A SACK1E SAMD14 SAP30 SAV1 SAXO6 SCD SCGB2A1 SCLY SCN3B SCN4B SCN5A SCNN1B SCNN1G SCTR SDC4 SDCBP2 SEC14L2 SEC14L4 SEC14L5 SEC14L6 SEC61G SEMA7A SEPTIN3 SERPINB1 SERPINB2 SERPINE1 SERTAD2 SETD1B SFTPD SFXN2 SH2B2 SHANK1 SHB SIGLEC1 SIK1 SKA1 SLC14A2 SLC15A4 SLC16A3 SLC16A6 SLC16A8 SLC16A9 SLC17A1 SLC17A4 SLC18A2 SLC19A3 SLC25A35 SLC25A36 SLC25A42 SLC25A44 SLC26A2 SLC26A9 SLC27A3 SLC29A4 SLC2A1 SLC2A13 SLC2A14 SLC2A3 SLC2A5 SLC30A10 SLC30A2 SLC35E1 SLC37A2 SLC39A14 SLC41A2 SLC48A1 SLC5A1 SLC5A3 SLC5A6 SLC6A8 SLC7A14 SLC7A2 SLC8A2 SLC8A3 SLCO2B1 SLCO4A1 SLFN13 SMAD9 SMIM24 SNAPC5 SNCB SNTA1 SNX33 SORL1 SOSTDC1 SOX2 SP110 SP140 SP5 SPAG4 SPC24 SPC25 SPON2 SPRTN SPSB1 SPSB2 SPTBN4 SRPX SST STAC STBD1 STC1 STC2 STOX1 STX11 STXBP4 SUCNR1 SULT4A1 SUOX SYNGR3 SYNJ1 SYT13 SYT7 SYTL3 TAF9B TAMALIN TANC2 TBC1D30 TBC1D31 TBX3 TCAF2 TCEA3 TCHP TEDC2 TENT5A TESC TFAP2B TFR2 TGFBI TGM5 THEM4 THEMIS2 TICAM1 TIGD2 TIMELESS TLCD3A TLE6 TLL1 TLR2 TM4SF1 TMBIM1 TMCC3 TMEFF1 TMEM138 TMEM140 TMEM144 TMEM158 TMEM233 TMEM252 TMEM255A TMEM40 TMEM45A TMEM45B TMEM74B TMEM91 TMSB10 TMT1A TNF TNFAIP3 TNFAIP6 TNFAIP8 TNFRSF10D TNFRSF11A TNFRSF1B TNFSF13B TNIP1 TNNT1 TNS4 TOE1 TOR3A TP53BP2 TPI1 TPPP TRADD TRAF1 TRAPPC14 TRIB3 TRIM9 TRPM8 TSNARE1 TTC9 TUBB2B UAP1L1 UBE2Q2 UBE2T UNC119 UPP1 URB2 USP13 USP2 VAT1L VEGFA VEGFB VEGFC VEPH1 VGLL3 VIM VKORC1 VLDLR VPS37D VSIG1 VWA8 WDR35 WDR4 WDR54 WDR62 WDR76 WFDC3 WFS1 WNK4 WNT10A WNT10B WSB1 XRCC3 YEATS2 YPEL1 YPEL2 YPEL4 ZC3H12A ZDHHC9 ZNF26 ZNF30 ZNF367 ZNF395 ZNF469 ZNF470 ZNF667 ZNF684 ZNF81 ZSWIM5 ZWINT

Column: 41419_2025_7386_MOESM3_ESM.xlsx-TableS8-Unnamed_1
Genes (1035): ABCB6 ABTB3 ACAP1 ACKR3 ACP3 ACTN2 ADAM18 ADAM8 ADAMTS10 ADAMTS12 ADAMTS15 ADAMTS9 ADCK1 ADCY8 ADGRB2 ADH6 ADM ADORA1 ADORA2B ADRB1 AFAP1L1 AFF3 AGPAT5 AHNAK2 AICDA AIFM1 AK4 AKAP12 AKAP5 ALDH1A3 ALDOA ALDOC ALOX12B ALOX15B AMN AMPD3 ANG ANGPTL1 ANGPTL4 ANGPTL6 ANK1 ANKRD2 ANKRD33 ANKRD37 ANKRD44 ANKRD9 ANKZF1 ANO5 ANO6 AP3S1 APLN APOBEC3A APOL1 AQP4 ARFGEF3 ARHGAP22 ARHGAP24 ARHGAP31 ARHGAP45 ARHGEF26 ARID3A ARID5A ARK2C ARL10 ARLN ARRDC2 ARRDC3 ARTN ASB2 ASCL2 ASF1B ASGR1 ASRGL1 ATAD2 ATF3 ATP2B4 ATP6V0D2 ATP6V1C2 ATP8A1 ATR ATRNL1 AUNIP AUTS2 B3GNT4 B3GNT7 B4GALNT1 B4GALNT2 B4GALNT4 B4GALT7 BAG2 BAIAP3 BARX2 BBC3 BCKDK BCL2A1 BDKRB2 BEND5 BHLHE40 BIRC3 BLM BMP2 BNIP3 BNIP3L BNIP5 BRCA1 BSPRY BTG1 C11orf96 C16orf89 C17orf58 C1QL3 C1QTNF1 C1orf21 C1orf74 C2CD4A C2orf72 C8orf58 CA12 CA5B CA9 CACNA1I CACNB4 CADPS2 CALCR CALHM6 CAMK1D CAPN12 CAPN14 CASKIN1 CASP14 CASR CATSPERZ CAV1 CAVIN2 CCDC160 CCDC184 CCDC80 CCL20 CCL28 CCL5 CCNE2 CCNG2 CCR10 CCR9 CD164L2 CD300A CD40 CD55 CD69 CDA CDC20 CDC25A CDC42EP5 CDC45 CDC6 CDCA7 CDCP1 CDK18 CDK19 CDKN1A CDKN2D CDON CEMIP CENPN CENPP CENPU CEP78 CERS1 CFAP20DC CFAP251 CFAP96 CFD CH25H CHAC2 CHN2 CHRNA4 CHST10 CKB CLCN4 CLDN2 CLDN4 CLDN7 CLEC2B CLEC4E CLSPN CLTCL1 CNOT8 CNTNAP1 COA7 COL11A1 COL13A1 COL16A1 COL22A1 COL24A1 COXFA4L3 CP CPA6 CPT1A CPXM2 CRABP2 CREG2 CSF2 CSRNP1 CSRP2 CTHRC1 CTXN2 CXCL10 CXCL2 CXCL3 CXCL5 CXCL8 CXCR4 CYGB CYP26A1 CYP26C1 DAB2IP DACT1 DAGLA DAPP1 DDIAS DDIT4 DDN DDR1 DDX41 DEGS2 DENND1C DEPP1 DHDH DHRS11 DHRS13 DHX29 DIAPH2 DIPK1A DIPK2A DIS3L DLK2 DNAH17 DNAJB2 DNMT1 DOCK8 DOK3 DOK7 DOLK DPCD DPYSL4 DSCC1 DTD2 DTL DTNA DUOX2 DUSP1 DUSP5 E2F1 E2F2 EDN1 EDN2 EEF1A2 EEF1AKMT3 EEF2KMT EFEMP2 EFHD1 EFNA1 EFNA3 EGLN1 EGLN3 EHD3 EID3 EIF4EBP1 ELL2 ELMO3 EML5 EML6 ENO2 ENPEP ENPP3 ENTPD2 EPCIP EPHA3 EPHA6 EPHB3 EPM2A ERCC6L ERICH2 ERO1A ERRFI1 ERVMER34-1 ESCO2 ETS1 EXO1 EXOC3L2 EXOG F2 F3 FA2H FABP3 FAM110C FAM111B FAM131C FAM13A FAM13C FAM153A FAM162A FAM169A FAM177B FAM216A FAM219A FAM222A FAM234B FAM47E FARSB FBXL16 FBXO15 FBXO17 FBXO27 FBXO41 FBXO5 FGF11 FGF18 FIBCD1 FIGN FILIP1 FLNB FLT1 FOXJ1 FOXL1 FOXN3 FRAT1 FREM2 FSCN1 FSD1L FSTL3 FUT2 FUT3 FXYD6 FYB1 FYN FZD10 FZD7 G0S2 GABRA2 GABRE GAL3ST1 GALNT18 GAPDH GBE1 GDNF GFRA2 GINS2 GINS4 GIPR GJA3 GJA4 GJA5 GJB3 GJB4 GJC2 GLTP GOLGA7B GPATCH4 GPD1 GPD1L GPI GPR146 GPR155 GPR3 GPR37L1 GPR63 GPR68 GPRC5A GPRIN2 GRIA3 GRIN3B GTF2H2C GUCY2D GYS1 H2AC19 HAS2 HASPIN HAUS8 HBA1 HCFC1R1 HDAC9 HEATR5A HELLS HERC3 HGD HGH1 HHLA2 HILPDA HK2 HLA-A HLA-B HLA-C HLA-DMB HLA-G HLF HMBS HMGCL HMOX1 HOGA1 HOXA13 HPCA HSD11B1 HSD11B2 HSD17B14 HSF4 HSH2D HSPB2 HSPH1 HYAL3 ICAM1 ICAM5 IDE IDH3A IER3 IFIT1 IGFBP1 IGFBP3 IGFBP5 IGFL1 IGLON5 IGSF9B IL10RA IL13RA2 IL17C IL1A IL1RAP IL23A IL2RG IL32 IL4I1 IL6 INHBA INPP5J INSIG1 INSIG2 IPMK IRAK2 IRF4 IRF6 IRS2 ISG20 ISM2 ITGA5 ITGB2 ITGBL1 ITPKC ITPR1 JAG2 JAK3 JAKMIP3 JAM2 JUNB KANK2 KANK3 KBTBD8 KCNC3 KCNH3 KCNK13 KCNK3 KCNMA1 KCNN4 KCNS1 KCTD11 KCTD16 KDM3A KDM4C KDM7A KIAA0513 KIAA1549L KIF18B KIF23 KIF24 KIF5C KISS1R KITLG KL KLC3 KLF4 KLF6 KLF7 KLHDC7A KLHL3 KMO KPNA2 KRABD4 KRT16 KRT17 KRT23 KRT25 KRT34 LAMA3 LAMB3 LAMC2 LANCL3 LAPTM5 LBH LCP1 LDAF1 LDHA LDHD LDLRAP1 LEFTY1 LGALS1 LHX5 LIAT1 LIF LINGO2 LINGO3 LMAN1 LMO1 LMTK1 LNPK LONRF2 LOX LOXL2 LPAR6 LPCAT1 LRAT LRP1 LRRC10B LRRC3 LRRC7 LRRC75A LRRN4 LTB LTV1 LYPD3 LZTS1 LZTS2 MAFF MANSC1 MAP2K1 MAP3K15 MAP3K8 MAP7D2 MAPT MARCKS MARS2 MASP1 MAST1 MBNL3 MCM10 MCM3 MCM4 MECOM MERTK METAP1D MFNG MGAT3 MIMS1 MINDY1 MKI67 MMACHC MMEL1 MMP1 MMP10 MMP25 MMS22L MNMIP1 MOAP1 MON1A MOXD1 MPI MPP2 MPV17L2 MREG MRPS6 MSANTD3 MSANTD3-TMEFF1 MSTO1 MT-ATP6 MT-ATP8 MT-CO3 MT-ND1 MT1X MT3 MTARC1 MTERF2 MTHFD1 MTMR11 MXD1 MXI1 MYADM MYBL2 NAB2 NACAD NAGS NAP1L3 NCAPH NCKIPSD NDNF NDRG1 NDUFAF4 NEBL NECTIN4 NEFM NEIL3 NFATC4 NFIL3 NFKB2 NFKBIA NFKBIE NIBAN2 NID1 NIM1K NKAIN1 NMUR2 NOD2 NOG NOL3 NOL6 NOP2 NOP56 NOSTRIN NOTCH3 NPL NPPB NRG4 NRGN NRIP3 NRN1 NTN1 NUAK1 NUMBL NYAP1 OBSCN OLFML2A OPN3 OPTN ORAI3 OSCAR OVOL1 OVOL2 OXR1 P2RX4 P2RY11 P4HA1 P4HA2 PAG1 PAIP2B PAM PCNA PCOLCE2 PCP2 PCP4L1 PDE4C PDE7B PDK1 PDK3 PDK4 PDLIM2 PDLIM4 PDZD4 PERP PFKFB3 PFKFB4 PFKL PFKP PGBD5 PGK1 PGM1 PHLDA3 PI3 PIAS2 PIGW PIK3IP1 PIK3R3 PIM1 PIM2 PIM3 PIP5K1B PIP5KL1 PKMYT1 PKP1 PLA2G2F PLA2G4E PLAUR PLCH2 PLEKHA2 PLEKHO1 PLIN2 PLK1 PLOD2 PLXNA4 PLXNB3 PMP22 PNMA2 PNPT1 PNRC1 POC1B-GALNT4 POFUT4 POLE2 POLQ POLR1G POLR3B POU5F1 PPARD PPARGC1B PPFIA4 PPM1J PPP1R13L PPP1R15A PPP1R3B PPP1R3C PPP1R3E PPP1R3G PPP2R2C PPP2R5B PRCD PRDM1 PRELID2 PRIMA1 PRMT3 PRODH PRSS35 PRSS36 PRSS53 PRSS8 PRTN3 PSMC3IP PTCHD1 PTGR1 PTGS1 PTGS2 PTPRH PTPRN PTPRR PTX3 PYCR3 QSOX1 R3HDM1 RAB20 RAB33A RAB3IL1 RAB42 RAB6B RAB8B RAB9A RAD54L RALGDS RAP2A RAP2B RAPGEF4 RARA RASA4 RASA4B RASAL3 RASD2 RASGEF1B RASGRP1 RASL11B RASSF2 RBMS3 RBPJ RBPMS2 RCN3 RELB RELT RET RETREG1 RFC3 RGS9 RHBDL2 RHOU RIMKLA RIOK3 RIT1 RLN2 RNASE4 RNASET2 RND1 RND3 RNF122 RNF128 RNF149 RNF157 RNF183 RNF208 RNF223 RNF24 RNFT2 ROPN1L RORA RORC RPS6KL1 RRAGA RRAGD RRM2 RRP9 RRS1 RSAD2 RSPH4A RSPH9 RTN2 RTN4RL2 RUNDC3B RYBP S100A10 S100A14 S100A2 S100P SACK1A SACK1E SAMD14 SAP30 SAV1 SAXO6 SCD SCGB2A1 SCLY SCN3B SCN4B SCN5A SCNN1B SCNN1G SCTR SDC4 SDCBP2 SEC14L2 SEC14L4 SEC14L5 SEC14L6 SEC61G SEMA7A SEPTIN3 SERPINB1 SERPINB2 SERPINE1 SERTAD2 SETD1B SFTPD SFXN2 SH2B2 SHANK1 SHB SIGLEC1 SIK1 SKA1 SLC14A2 SLC15A4 SLC16A3 SLC16A6 SLC16A8 SLC16A9 SLC17A1 SLC17A4 SLC18A2 SLC19A3 SLC25A35 SLC25A36 SLC25A42 SLC25A44 SLC26A2 SLC26A9 SLC27A3 SLC29A4 SLC2A1 SLC2A13 SLC2A14 SLC2A3 SLC2A5 SLC30A10 SLC30A2 SLC35E1 SLC37A2 SLC39A14 SLC41A2 SLC48A1 SLC5A1 SLC5A3 SLC5A6 SLC6A8 SLC7A14 SLC7A2 SLC8A2 SLC8A3 SLCO2B1 SLCO4A1 SLFN13 SMAD9 SMIM24 SNAPC5 SNCB SNTA1 SNX33 SOD2 SORL1 SOSTDC1 SOX2 SP110 SP140 SP5 SPAG4 SPC24 SPC25 SPON2 SPRTN SPSB1 SPSB2 SPTBN4 SRPX SST STAC STBD1 STC1 STC2 STOX1 STX11 STXBP4 SUCNR1 SULT4A1 SUOX SYNGR3 SYNJ1 SYT13 SYT7 SYTL3 TAF9B TAMALIN TANC2 TBC1D30 TBC1D31 TBX3 TCAF2 TCEA3 TCHP TEDC2 TENT5A TESC TFAP2B TFR2 TGFBI TGM5 THEM4 THEMIS2 TICAM1 TIGD2 TIMELESS TLCD3A TLE6 TLL1 TLR2 TM4SF1 TMBIM1 TMCC3 TMEFF1 TMEM138 TMEM140 TMEM144 TMEM158 TMEM233 TMEM252 TMEM255A TMEM40 TMEM45A TMEM45B TMEM74B TMEM91 TMSB10 TMT1A TNF TNFAIP3 TNFAIP6 TNFAIP8 TNFRSF10D TNFRSF11A TNFRSF1B TNFSF13B TNIP1 TNNT1 TNS4 TOE1 TOR3A TP53BP2 TPI1 TPPP TRADD TRAF1 TRAPPC14 TRIB3 TRIM9 TRPM8 TSNARE1 TTC9 TUBB2B UAP1L1 UBE2Q2 UBE2T UNC119 UPP1 URB2 USP13 USP2 VAT1L VEGFA VEGFB VEGFC VEPH1 VGLL3 VIM VKORC1 VLDLR VPS37D VSIG1 VWA8 WDR35 WDR4 WDR54 WDR62 WDR76 WFDC3 WFS1 WNK4 WNT10A WNT10B WSB1 XRCC3 YEATS2 YPEL1 YPEL2 YPEL4 ZC3H12A ZDHHC9 ZNF26 ZNF30 ZNF367 ZNF395 ZNF469 ZNF470 ZNF667 ZNF684 ZNF81 ZSWIM5 ZWINT
